Gene lists read by software from the paper's tables and supplementary files (Rummagene). Names were converted to human gene symbols, whatever the organism studied; row order is not kept.

Genes (7): CYYR1 DNHD1 HLA-DRB1 LTBP4 NPHP4 SEC61A2 WASHC5
Column: viruses-15-02227.nxml--p
Caption: (p < 5 × 10−5) were associated with peak viral load for cohort B (**Table 4**)  Variants of interest associated with peak viral load in CMV DNAemia in cohort BSGCGIGSF9BKRTAP9-8FBLN7BNIP5NLRC5LDHAL6B|MYO1E

Genes (6): AHNAK2 GSTM1 GSTM2 LCE3B LCE3C TAS2R43
Column: viruses-15-02227.nxml--SYMBOL

Genes (6): BNIP5 FBLN7 IGSF9B KRTAP9-8 NLRC5 SGCG
Column: viruses-15-02227.nxml--GENE

Paper: PMC10674338
